Paper: PMC4395148
Gene lists read by software from the paper's tables and supplementary files (Rummagene). Names were converted to human gene symbols, whatever the organism studied; row order is not kept.

Column: pone.0122558.s003.xlsx-Table_S2-Unnamed_4
Caption: and 33 SNPs in the candidate genes study (p≤5x10-3) (Fig 2, S1 Table and **S2 Table**)  SNPs significantly associated to CHD after correction for FDR in the candidate gene study (p≤5x10-3).(XLSX)  Click here for additional data file
Genes (16): ADAM23, BCAM, CHST3, COL1A2, EFEMP2, FBN2, GDF5, HAS2, MARCHF3, PHAX, PLAUR, SLCO5A1, SNRNP70, SULF1, TGFB1, TM2D3
